Paper: PMC12223040
Source: Rummagene, which extracts columns of genes from supplementary tables. Genes are given as human symbols even where the study used another organism, and not in the table's order.

Column: 41598_2025_7008_MOESM1_ESM.docx-12-genes
Genes (6): CXCR5 GAPDH ICOS IL12A IL21 IL6
